Paper: PMC6004057
Gene lists read by software from the paper's tables and supplementary files (Rummagene). Names were converted to human gene symbols, whatever the organism studied; row order is not kept.

Column: supp_064493.117_Supplemental_Table_S9.xlsx-PSI_FOX2-Unnamed_5
Caption: Supplemental Material
Genes (446): ABCB9 ABCG1 ABI1 ACACA ACAD11 ACOT9 ACOX3 ACSL1 ACSS2 ADD3 AFF3 AFTPH AGR3 AKAP11 AKAP13 AKAP9 AKIP1 ALDH18A1 ALKBH1 AMACR AMMECR1L ANAPC11 APAF1 APBB2 APC API5 APP ARHGAP17 ARHGEF19 ARID1B ARID4B ARMC6 ARMC9 ARMH3 ARNT ASPH ATG5 ATP11C ATXN1 AXIN1 AXL B3GALNT2 BAIAP2 BBS4 BBS5 BCAS1 BCL2L1 BCL2L11 BCLAF1 BDP1 BLTP1 BMP4 BOLA3 BPNT1 BRD8 BST2 BTC BTRC C1QTNF9 C1orf52 CA12 CACNA1D CADM1 CAMK2G CAMKK2 CAPN3 CARM1 CASP9 CAST CBR4 CCDC62 CCNE1 CCNT1 CCR6 CD40 CD46 CD82 CD96 CDC14B CDCA7 CDH11 CDK5 CENPM CEP43 CHD2 CHEK2 CLCN3 CLIP1 CLSTN1 CMTM7 CNNM2 COL27A1 CPEB2 CPEB3 CPNE1 CRAMP1 CREB1 CRTC1 CSNK1D CSNK1G3 CTBP1 CTNNA1 CTTN CUL1 DBF4B DBT DCBLD1 DCUN1D4 DDHD2 DDR1 DENND1A DENR DEPDC5 DHX34 DHX36 DHX38 DIAPH2 DMAC2L DMD DNAH1 DNMT3B DOCK7 DSC3 DTNB ECT2 EEFSEC EEIG1 EHBP1 EHMT2 ENTR1 EPB41L1 EPB41L2 EPDR1 ERLIN1 ERP29 ESCO1 EXOC1 EXOC7 EXOSC3 EYA3 F3 FANCA FANCL FANCM FAS FASTK FBLN1 FBLN2 FBXL20 FBXO25 FBXO6 FBXW8 FCSK FGFR1 FGFR2 FGFR4 FHL3 FMNL3 FN1 FNDC3A FOXJ3 FOXM1 FPGS FUT8 FXR1 GAB1 GABPB2 GABRE GANC GATA3 GEMIN7 GGA3 GIT2 GMIP GNB3 GNPNAT1 GOLGA2 GOLM2 GPR137 GPR141 GRHL1 GTF2A1 HEATR1 HERC6 HMGA1 HMGCR HMMR HNRNPAB HUWE1 HYDIN IFT172 IGF1R IGF2BP2 ILRUN INSR IQCB1 IQCH JAG2 KATNIP KHDRBS1 KIAA0586 KIAA1328 KIF25 KIF9 KIFAP3 KITLG KLHL2 KPNA5 KRIT1 LAMB1 LARGE2 LARP4 LAS1L LBR LETMD1 LGALS9 LHX6 LIG3 LIG4 LRP11 LRP12 LRP8 LRRC23 LRRC27 LRRFIP1 LRSAM1 MACF1 MADD MALT1 MANBAL MAP3K4 MAP3K7 MAPT MBNL1 MBNL2 MCCC2 MCL1 MEIS2 MLLT10 MPZL1 MRPL47 MSRB3 MTCH1 MTMR3 MTO1 MTR MYLK MYO18A MYO5A NADK NCBP3 NDEL1 NEK1 NEK11 NFATC2 NFYA NGLY1 NIF3L1 NIN NIPA2 NLGN2 NLRC5 NLRX1 NMI NPHP3 NSDHL NUDT14 NUMB NUP35 NUP98 OCRL OGT OPA1 OSBPL3 OSBPL9 PAM PAOX PATJ PAXIP1 PBLD PBX3 PBXIP1 PCDH9 PCLAF PCSK6 PDE8B PDGFA PEX6 PGM2 PHF20 PHF7 PHKA1 PHLDB2 PIGQ PIGS PILRA PITPNC1 PKD1L2 PLAA PLAT PLCXD2 PLD1 PLEKHA7 PLEKHM2 PLOD2 PLTP PML POFUT1 POLB POLDIP3 POLI POLM POMT1 PPFIBP1 PPP3CB PREX1 PRKAB1 PRKDC PRPF6 PRPF8 PRRX1 PTK2 PTK2B PTPN13 PTPN2 PTPRB PTPRD PTPRM PTPRS PYGO2 RAD52 RAPGEF1 RBCK1 RBM26 RBM34 RBM41 RBMS3 REV3L RHOT1 RIOK3 RIPOR1 RNF121 RNF14 RNF8 RNPEP RPA4 RPGR RUBCN RUNX2 RUSC1 SACM1L SAP130 SBF2 SCRIB SDCCAG8 SEC24B SEC61A2 SECISBP2 SEPTIN6 SESN2 SETD5 SH3KBP1 SHC1 SHMT1 SIPA1L1 SIPA1L2 SIRT2 SLC16A10 SLC22A5 SLC37A2 SLC39A11 SLC4A7 SLC7A11 SLIT2 SLMAP SMARCD1 SMC5 SMG7 SMPD4 SPATA13 SPRED2 SSBP3 STAMBPL1 STAT1 STAT5A STIM1 SURF2 SYF2 SYK SYNE2 TANC2 TARS3 TBC1D15 TBC1D7 TBCD TCEAL9 TCERG1 TDP1 TES THSD1 TLK1 TMEM131L TMEM141 TMEM98 TNFRSF10B TOPBP1 TPD52L1 TRAF3IP2 TREX2 TRIM8 TSC2 TSPAN6 TSSC4 TTC7B TTLL5 TUBA4A TUT4 TXNRD1 UBE2D3 UBE2V1 UBE3B UNC5B USP12 USP13 USP37 USP49 UTRN VKORC1 VKORC1L1 WASF1 WDFY3 WDR35 WNK1 YLPM1 YTHDC1 ZC3H13 ZDHHC13 ZFP64 ZMYM6 ZNF182 ZNF384 ZNF490 ZNF552 ZNF608 ZNFX1 ZRANB2

Column: supp_064493.117_Supplemental_Table_S9.xlsx-PSI_FOX2-Unnamed_9
Caption: Supplemental Material
Genes (446): ABCB9 ABCG1 ABI1 ACACA ACAD11 ACOT9 ACOX3 ACSL1 ACSS2 ADD3 AFF3 AFTPH AGR3 AKAP11 AKAP13 AKAP9 AKIP1 ALDH18A1 ALKBH1 AMACR AMMECR1L ANAPC11 APAF1 APBB2 APC API5 APP ARHGAP17 ARHGEF19 ARID1B ARID4B ARMC6 ARMC9 ARMH3 ARNT ASPH ATG5 ATP11C ATXN1 AXIN1 AXL B3GALNT2 BAIAP2 BBS4 BBS5 BCAS1 BCL2L1 BCL2L11 BCLAF1 BDP1 BLTP1 BMP4 BOLA3 BPNT1 BRD8 BST2 BTC BTRC C1QTNF9 C1orf52 CA12 CACNA1D CADM1 CAMK2G CAMKK2 CAPN3 CARM1 CASP9 CAST CBR4 CCDC62 CCNE1 CCNT1 CCR6 CD40 CD46 CD82 CD96 CDC14B CDCA7 CDH11 CDK5 CENPM CEP43 CHD2 CHEK2 CLCN3 CLIP1 CLSTN1 CMTM7 CNNM2 COL27A1 CPEB2 CPEB3 CPNE1 CRAMP1 CREB1 CRTC1 CSNK1D CSNK1G3 CTBP1 CTNNA1 CTTN CUL1 DBF4B DBT DCBLD1 DCUN1D4 DDHD2 DDR1 DENND1A DENR DEPDC5 DHX34 DHX36 DHX38 DIAPH2 DMAC2L DMD DNAH1 DNMT3B DOCK7 DSC3 DTNB ECT2 EEFSEC EEIG1 EHBP1 EHMT2 ENTR1 EPB41L1 EPB41L2 EPDR1 ERLIN1 ERP29 ESCO1 EXOC1 EXOC7 EXOSC3 EYA3 F3 FANCA FANCL FANCM FAS FASTK FBLN1 FBLN2 FBXL20 FBXO25 FBXO6 FBXW8 FCSK FGFR1 FGFR2 FGFR4 FHL3 FMNL3 FN1 FNDC3A FOXJ3 FOXM1 FPGS FUT8 FXR1 GAB1 GABPB2 GABRE GANC GATA3 GEMIN7 GGA3 GIT2 GMIP GNB3 GNPNAT1 GOLGA2 GOLM2 GPR137 GPR141 GRHL1 GTF2A1 HEATR1 HERC6 HMGA1 HMGCR HMMR HNRNPAB HUWE1 HYDIN IFT172 IGF1R IGF2BP2 ILRUN INSR IQCB1 IQCH JAG2 JPT2 KATNIP KHDRBS1 KIAA0586 KIAA1328 KIF25 KIF9 KIFAP3 KITLG KLHL2 KPNA5 KRIT1 LAMB1 LARGE2 LARP4 LAS1L LBR LETMD1 LGALS9 LHX6 LIG3 LIG4 LRP11 LRP12 LRP8 LRRC23 LRRC27 LRRFIP1 LRSAM1 MACF1 MADD MALT1 MANBAL MAP3K4 MAP3K7 MAPT MBNL1 MBNL2 MCCC2 MCL1 MEIS2 MLLT10 MPZL1 MRPL47 MSRB3 MTCH1 MTMR3 MTO1 MTR MYLK MYO18A MYO5A NADK NCBP3 NDEL1 NEK1 NEK11 NFATC2 NFYA NGLY1 NIF3L1 NIN NIPA2 NLGN2 NLRC5 NLRX1 NMI NPHP3 NSDHL NUDT14 NUMB NUP35 NUP98 OCRL OGT OPA1 OSBPL3 OSBPL9 PAM PAOX PATJ PAXIP1 PBLD PBX3 PBXIP1 PCDH9 PCLAF PCSK6 PDE8B PDGFA PEX6 PGM2 PHF20 PHF7 PHKA1 PHLDB2 PIGQ PIGS PILRA PITPNC1 PKD1L2 PLAA PLAT PLCXD2 PLD1 PLEKHA7 PLEKHM2 PLOD2 PLTP PML POFUT1 POLB POLDIP3 POLI POLM POMT1 PPFIBP1 PPP3CB PREX1 PRKAB1 PRKDC PRPF6 PRPF8 PRRX1 PTK2 PTK2B PTPN13 PTPN2 PTPRB PTPRD PTPRM PTPRS PYGO2 RAD52 RAPGEF1 RBCK1 RBM26 RBM34 RBM41 RBMS3 REV3L RHOT1 RIOK3 RIPOR1 RNF121 RNF14 RNF8 RNPEP RPA4 RPGR RUBCN RUNX2 RUSC1 SACM1L SAP130 SBF2 SCRIB SDCCAG8 SEC24B SEC61A2 SECISBP2 SEPTIN6 SESN2 SETD5 SH3KBP1 SHC1 SHMT1 SIPA1L1 SIPA1L2 SIRT2 SLC16A10 SLC22A5 SLC37A2 SLC39A11 SLC4A7 SLC7A11 SLIT2 SLMAP SMARCD1 SMC5 SMG7 SMPD4 SPATA13 SPRED2 SSBP3 STAMBPL1 STAT1 STAT5A STIM1 SURF2 SYF2 SYK SYNE2 TANC2 TARS3 TBC1D15 TBCD TCEAL9 TCERG1 TDP1 TES THSD1 TLK1 TMEM131L TMEM141 TMEM98 TNFRSF10B TOPBP1 TPD52L1 TRAF3IP2 TREX2 TRIM8 TSC2 TSPAN6 TSSC4 TTC7B TTLL5 TUBA4A TUT4 TXNRD1 UBE2D3 UBE2V1 UBE3B UNC5B USP12 USP13 USP37 USP49 UTRN VKORC1 VKORC1L1 WASF1 WDFY3 WDR35 WNK1 YLPM1 YTHDC1 ZC3H13 ZDHHC13 ZFP64 ZMYM6 ZNF182 ZNF384 ZNF490 ZNF552 ZNF608 ZNFX1 ZRANB2
